Gene lists read by software from the paper's tables and supplementary files (Rummagene). Names were converted to human gene symbols, whatever the organism studied; row order is not kept.

Genes (9): CARM1, PRMT8, PRMT1, PRMT3, PRMT6, PRMT9, PRMT5, PRMT7, PRMT2
Column: elife-99225-supp1.xlsx-Table_C-Table_C_Expression_of_the_PRMTs_across_cancers; elife-99225-supp1.xlsx-Table_D-Table_D_Recurrent_genomic_alterations_of_the_PRMTs_across_cancers

Genes (8): PRMT6, PRMT8, PRMT3, PRMT9, PRMT1, PRMT2, PRMT5, PRMT7
Column: elife-99225-supp1.xlsx-Table_D-Unnamed_1

Genes (247): DNMT1, GSK3B, NPRL2, POLD2, FLT3, HES1, HELLS, EGFR, CHD1L, RAD52, ERCC1, CDK1, ERCC8, KIT, MYCN, DMC1, RPA1, MSH3, PPP2R2A, IPMK, SRC, BRD2, UIMC1, SHLD2, FANCD2, BLM, BRD4, CENPS, GLI1, SUMO1, PRMT1, RMI1, FANCA, XPO1, WRN, RAD21, ULK1, MRE11, SHLD1, RFC2, FANCF, EHMT1, CDK18, ARID1A, INPP4B, POLM, SEM1, PSMD4, ERCC4, CCND1, RAD51D, EME2, MMS22L, XRCC1, CDK12, RAD50, TIMELESS, AR, ATR, BRCA2, TEX11, FANCE, SSRP1, PNKP, EZH2, TOP3A, SHPRH, ORC1, SPO11, MCM6, SMARCAL1, DDX11, E2F7, MAP2K1, AURKA, FANCI, RNASEH2B, MET, ABL1, AXL, POLQ, ATM, MAPK4, BARD1, MDC1, DYNLL1, SIRT1, XRCC6, PPM1D, MLH1, MCL1, CDK5, USP10, FGFR1, PRKDC, RAD51C, MCPH1, ESCO2, RMI2, BRIP1, BCL2, SYK, PIN1, SMARCA5, MCM3, UBE2N, XRCC3, TDP1, MAPK12, SLX1A, MAD2L2, RNASEH2A, MNAT1, SMAD3, INO80D, MIF, MCM2, UBE2A, TELO2, KAT5, POLR2F, UBA1, KDM1A, RAD51B, ESCO1, PWWP3A, HPF1, PAXIP1, MUS81, SMAD4, MND1, DUT, TACC3, SDHB, STK36, RPA4, NAP1L1, POLB, LIG4, RBBP8, PRMT6, POLD4, PAK1, BRD3, CDC14B, XRCC4, XAB2, ABCB1, PARG, BRCC3, DNMT3A, GADD45A, FAAP24, FANCM, CENPX, UBE2T, USP15, TRIP12, FCHO2, POLD3, LIG3, BAP1, RECQL4, PARP1, LMO2, APEX1, CHEK1, ELF3, WEE1, RAD54B, FEN1, SLC7A11, G2E3, SHLD3, BABAM2, WDR48, FAN1, USP7, SLX1B, FAAP100, SLX4, REV3L, HMGA2, INIP, MYC, FAAP20, BRD9, RRM2B, SWSAP1, RNF168, HSP90AA1, ATAD5, HELQ, SMC3, RPA2, RAD54L, CDK9, NAMPT, ZSWIM7, TOP3B, RAD23B, RAD51, XRCC2, BRCA1, FANCC, ORC5, PALB2, CDK7, ABRAXAS1, HUS1, CHEK2, DDB1, ERBB2, TP53BP1, GTF2H3, USP1, DNASE1L2, PTEN, STAG2, GEN1, RRM1, TOPBP1, FANCG, NBN, SMARCA2, SMG1, UNG, PIK3CA, FANCB, TIGAR, RPA3, TENT4A, POLH, EHMT2, PLK3, SMC6, MPLKIP, PSMC3IP, POLD1, CCNA2, FANCL, SMC5, POLK, FH, EME1, STK11, DDX3X
Column: elife-99225-supp1.xlsx-Table_G-Table_G_List_of_the_potential_BRCAness_genes_in_the_human_genome; elife-99225-supp1.xlsx-Table_G-Unnamed_2

Genes (23): BRCA1, BARD1, RAD54B, SMC6, RAD54L, MUS81, DMC1, XRCC2, MRE11, SHLD3, GEN1, ABRAXAS1, XRCC3, SWSAP1, RAD51B, EME2, RAD51, RAD52, SHLD1, HR, SMC5, RAD51D, RAD50
Column: elife-99225-supp1.xlsx-Table_G-Unnamed_3

Genes (17): FANCC, FANCF, SLX1A, HELQ, FANCA, RBBP8, FANCE, FANCD2, PAXIP1, SLX1B, ZSWIM7, EME1, FAAP100, FANCM, FANCB, NBN, FANCL
Column: elife-99225-supp1.xlsx-Table_G-Unnamed_4

Genes (59): POLD2, FEN1, SMC5, FAAP24, POLD3, TOP3B, SLX4, HR, BARD1, RPA3, BRCA2, MUS81, RAD54L, BRCA1, RPA4, PARG, XRCC2, EME2, MRE11, KAT5, RMI1, UIMC1, RMI2, RAD51D, RAD54B, SMC6, FANCG, RFC2, RAD52, DMC1, RAD50, POLH, HELQ, FANCM, XRCC3, FAAP20, SPO11, PALB2, PARP1, RAD51, TOP3A, SLX1A, RAD51B, RECQL4, RPA1, GEN1, RPA2, POLQ, SWSAP1, TP53BP1, WRN, BLM, POLD4, UBE2T, RAD51C, FANCI, BRIP1, ERCC1, POLD1
Column: elife-99225-supp1.xlsx-Table_G-Unnamed_5

Genes (36): MAD2L2, HES1, TELO2, RMI2, FANCM, FANCC, FANCF, TOP3B, FANCE, BRCA1, FAAP100, FANCB, ERCC1, TOP3A, BRIP1, NBN, RMI1, BRCA2, RAD51C, BARD1, FANCL, EME1, ERCC4, SEM1, PALB2, FANCD2, FANCA, RBBP8, FAN1, SLX4, BLM, WDR48, BABAM2, RAD51, XRCC2, USP1
Column: elife-99225-supp1.xlsx-Table_G-Unnamed_6

Genes (42): MUS81, ABRAXAS1, TOP3A, TOPBP1, TOP3B, RPA3, RPA4, RPA1, XRCC2, UBE2T, EME1, FANCI, POLD4, XRCC3, RPA2, BARD1, POLD1, RAD52, BRCA2, RAD54B, RAD54L, RAD51, RAD51D, SLX1A, POLD2, MRE11, BLM, RAD51B, BRIP1, BABAM2, RAD51C, POLD3, BRCC3, BRCA1, FANCG, RAD50, UIMC1, SLX1B, HR, FAAP24, ATM, PALB2
Column: elife-99225-supp1.xlsx-Table_G-Unnamed_7

Genes (51): FANCF, RPA2, CENPX, FAN1, REV3L, BRCA1, ERCC4, BRIP1, ATR, TOP3A, RPA4, POLK, CENPS, RBBP8, FANCB, BLM, SLX1B, BRCA2, MLH1, RAD51C, POLH, NBN, FAAP20, FANCM, USP1, RPA1, RMI2, FANCI, PALB2, SLX1A, HES1, EME1, FANCC, MUS81, RPA3, WDR48, FANCD2, EME2, FANCE, RAD51, FAAP24, FANCA, ZSWIM7, FANCG, SLX4, TOP3B, TELO2, ERCC1, RMI1, FAAP100, FANCL
Column: elife-99225-supp1.xlsx-Table_G-Unnamed_8

Genes (128): RAD51D, UNG, TOP3A, KAT5, RAD23B, TP53BP1, SMARCAL1, XRCC3, LIG4, ERCC4, ABRAXAS1, BAP1, SMC3, RAD51, BRCA1, SSRP1, TIMELESS, MDC1, SUMO1, CHEK1, MNAT1, UBE2A, RPA1, TENT4A, USP7, SHPRH, CHEK2, ERCC8, POLH, POLQ, DMC1, POLM, ERCC1, USP1, RAD21, RRM2B, DNASE1L2, MMS22L, PTEN, FANCA, ORC5, INO80D, GADD45A, ORC1, ATAD5, POLB, MUS81, GEN1, SMARCA2, MSH3, GTF2H3, RFC2, FANCB, XRCC2, RAD50, TOP2B, POLK, MCM6, CDC14B, XAB2, FANCF, RRM1, ATM, BLM, UBE2N, IPMK, POLR2F, RECQL4, SPO11, FEN1, ESCO1, FANCC, MCM2, MAPK12, FANCL, XRCC4, SLX4, RAD51B, G2E3, BRCA2, BRCC3, RAD51C, PRMT6, UBA1, CDK7, BRIP1, FANCM, INIP, RNF168, CDK5, RAD54L, BARD1, RAD54B, TOPBP1, MAD2L2, TEX11, ABL1, PSMC3IP, REV3L, MND1, DNMT3A, ATR, SMARCA5, XRCC6, NAMPT, STK36, CDK12, HELLS, POLD3, WRN, MRE11, NAP1L1, HUS1, RAD52, PALB2, MCM3, FANCE, DDB1, USP10, ESCO2, LIG3, PARP1, PNKP, PLK3, EME2, FANCD2, SMG1, DUT
Column: elife-99225-supp1.xlsx-Table_G-Unnamed_9

Genes (75): SYK, LMO2, MET, CDK9, PIK3CA, SMAD4, WEE1, MYC, EHMT2, PAK1, MIF, CCNA2, STK11, DNMT1, GLI1, PSMD4, PPP2R2A, STAG2, EZH2, SDHB, AXL, TRIP12, ELF3, PPM1D, ARID1A, RNASEH2A, MCPH1, BCL2, TACC3, DYNLL1, XRCC1, GSK3B, BRD9, E2F7, MCL1, KDM1A, FH, NPRL2, CDK18, KIT, FGFR1, ULK1, SHLD3, DDX3X, AR, PIN1, MYCN, MAPK4, INPP4B, HPF1, USP15, DDX11, CDK1, CCND1, ABCB1, SRC, BRD4, SHLD1, BRD2, PRMT1, RNASEH2B, TDP1, MAP2K7, EGFR, TIGAR, ERBB2, PARG, MLH1, BRD3, SMAD3, HMGA2, XPO1, SIRT1, EHMT1, APEX1
Column: elife-99225-supp1.xlsx-Table_G-Unnamed_11

Genes (51): MRE11, MCM3, LIG3, HPF1, CHD1L, MCM6, EHMT1, PNKP, MSH3, MAP2K1, MCL1, FANCD2, ATR, MUS81, FANCA, FANCE, BCL2, ABRAXAS1, RAD50, SLX1A, HMGA2, FAAP100, STK36, XRCC2, NAMPT, EGFR, TELO2, SLX1B, RMI1, FH, MLH1, RRM1, DUT, USP1, ERCC4, BABAM2, HELLS, ERCC1, DNMT3A, RPA3, GTF2H3, ERCC8, SHLD1, TIMELESS, ORC5, PSMC3IP, FANCI, ORC1, BRIP1, MND1, TDP1
Column: elife-99225-supp1.xlsx-Table_H-Unnamed_1

Paper: PMC12867483
